Paper: PMC10658991
Gene lists read by software from the paper's tables and supplementary files (Rummagene). Names were converted to human gene symbols, whatever the organism studied; row order is not kept.

Column: 40001_2023_1491_MOESM1_ESM.docx-1-Gi
Caption: to patients with LOCRC in TCGA (p = 0.024; Fisher’s exact test; Additional file **1**)  Additional file 1: Table S1. Clinicopathologic characteristics of EOCRC and LOCRC in TCGA. Table S2. The detailed information of 6-GPS. Figure S1. The survival differences between EOCRC and LOCRC. Kaplan–Meier curves depicting the RFS difference between EOCRC and LOCRC in TCGA (A) and GSE39582 (B). Kaplan–Meier curves depicting the DFS difference between EOCRC and LOCRC in GSE17538 (C) and GSE14333 (D). Kaplan–Meier curves depicting the OS difference between EOCRC and LOCRC in TCGA (E), GSE39582 (F), and GSE17538 (G). Figure S2. Kaplan–Meier curve depicting the RFS difference between high-risk and low-risk groups for all EOCRC patients in TCGA. Figure S3. Genomic analysis between high-risk and low-risk samples in TCGA. The effects of hypermutated tumors on the TMB (A) and 6-GPS classification ability (B). (C) Difference in the amplification and deletion of genomic regions between high-risk and low-risk samples. Amp, amplification; Del, deletion; neutral, no change. Figure S4. The association between SERPINE1, CDH1, ANXA1, and PECAM1 expression and prognosis. (A-D) Kaplan–Meier curves depicting the survival difference between high and low expression of genes (SERPINE1, CDH1, ANXA1, and PECAM1) in EOCRC from TCGA
Genes (5): HPS6 MAPK8IP1 NR2E3 RGS12 WNT5B

Column: 40001_2023_1491_MOESM1_ESM.docx-1-Gj
Genes (6): B4GALT3 CCDC40 DKK1 HPCAL4 KCNRG TNNI2
